Source: Rummagene, which extracts columns of genes from supplementary tables. Genes are given as human symbols even where the study used another organism, and not in the table's order.

Genes (2343): A2M AAK1 ABCA1 ABCA6 ABCA9 ABCB1 ABCC1 ABCC5 ABCE1 ABCG1 ABHD12 ABHD17A ABHD17B ABHD2 ABHD3 ABI1 ABI2 ABL1 ABL2 ABRACL ACAA2 ACAP2 ACBD6 ACER3 ACP1 ACP5 ACSL3 ACSL5 ACTG1 ACTN2 ACVR1 ACYP2 ADA2 ADAM10 ADAM17 ADAM28 ADAM9 ADAMDEC1 ADAP2 ADCY3 ADCY7 ADH5 ADK ADM ADNP2 ADRB2 AFF1 AFF3 AFF4 AFG2A AGAP1 AGFG1 AGO2 AGO3 AGPAT4 AGPS AHCTF1 AHCYL1 AHI1 AHNAK AHR AHSA1 AIF1 AIMP1 AKAP13 AKAP9 AKIRIN1 AKIRIN2 AKR1A1 AKR1B1 ALCAM ALDH1A1 ALDH9A1 ALG13 ALG5 ALKBH7 ALOX5AP ALPK1 AMD1 AMPD3 ANAPC11 ANAPC16 ANGPTL4 ANKDD1A ANKH ANKIB1 ANKRD12 ANKRD17 ANKRD26 ANKRD28 ANKRD37 ANKRD42 ANKRD6 ANKS1A ANP32A ANP32B ANTXR1 ANTXR2 ANXA1 ANXA4 ANXA5 AP1B1 AP1G1 AP2A2 AP2B1 AP2M1 AP2S1 APBA1 APEX1 APLP2 APOC1 APOE APOLTP APP APPL2 APRT ARAP2 ARB2A ARC ARF1 ARFGAP3 ARFGEF2 ARHGAP10 ARHGAP12 ARHGAP15 ARHGAP18 ARHGAP21 ARHGAP24 ARHGAP25 ARHGAP26 ARHGAP30 ARHGAP4 ARHGAP5 ARHGAP6 ARHGDIB ARHGEF12 ARID1B ARID4A ARIH1 ARL13B ARL15 ARL4C ARL6IP1 ARL6IP4 ARL6IP5 ARL8B ARLN ARMC2 ARMCX1 ARMH3 ARPC1B ARPC3 ARPC5 ARRDC3 ARSB ASAH1 ASAP1 ASH1L ASPH ASXL1 ATF3 ATF4 ATF5 ATF6 ATG2B ATG4B ATG4C ATG7 ATM ATOSA ATOX1 ATP11C ATP13A3 ATP1A1 ATP1B1 ATP1B3 ATP2A2 ATP2C1 ATP5F1C ATP5F1D ATP5IF1 ATP5MC1 ATP5MC2 ATP5MC3 ATP5ME ATP5MF ATP5MG ATP5MJ ATP5MK ATP5PB ATP5PD ATP5PF ATP5PO ATP6AP1 ATP6AP2 ATP6V0A1 ATP6V0B ATP6V0D1 ATP6V0E1 ATP6V1B2 ATP6V1F ATP6V1G1 ATP6V1H ATP8B4 ATP9B ATRN ATRX ATXN1 ATXN2 AUP1 AURKAIP1 AUTS2 AXL B2M B3GNT5 B4GALT1 BABAM2 BACH1 BAG1 BAG3 BAIAP2 BANF1 BAX BAZ1A BAZ2B BBLN BBS9 BCAP31 BCAR3 BCAS3 BCAT1 BCL2 BCLAF1 BET1L BEX4 BLNK BLOC1S1 BLOC1S6 BLTP3A BLTP3B BLVRA BLVRB BMP2 BMP2K BMPR2 BNC2 BPTF BRAF BRD2 BRI3 BSG BST2 BTBD9 BTG1 BTG2 BTK BTRC BUD23 BUD31 C12orf57 C19orf53 C1QA C1QB C1QC C1orf122 C1orf54 C2 C2CD5 C3AR1 C5AR1 C6orf62 C9orf78 CA13 CABLES1 CACUL1 CACYBP CALHM6 CALM1 CALM2 CALM3 CALR CALU CAMKMT CAMSAP2 CANX CAPG CAPZB CASP10 CAT CBLB CBX3 CCDC107 CCDC138 CCDC14 CCDC141 CCDC170 CCDC18 CCDC71L CCDC91 CCDC93 CCL13 CCL18 CCL2 CCL24 CCL3 CCL3L3 CCL4 CCL4L2 CCL8 CCNH CCNL1 CCNT2 CCNYL1 CCR1 CCSER1 CCT3 CCT4 CCT8 CD109 CD14 CD163 CD163L1 CD164 CD200R1 CD209 CD28 CD300A CD36 CD4 CD44 CD52 CD59 CD63 CD68 CD72 CD74 CD80 CD81 CD83 CD84 CD86 CD9 CDC14A CDC26 CDC42BPB CDC73 CDCP1 CDK19 CDKAL1 CDKN1A CDKN2AIP CDV3 CEBPB CEBPZ CELF1 CEMIP2 CENPC CEP83 CETP CFAP161 CFL1 CH25H CHCHD10 CHCHD2 CHD2 CHD7 CHD9 CHID1 CHKA CHLSN CHMP2A CHMP4A CHMP5 CHN2 CHORDC1 CHST11 CHST15 CHST7 CHSY1 CHSY3 CHURC1 CIAO2B CIB1 CIRBP CISD2 CITED2 CKLF CKS2 CLEC10A CLEC4E CLIC1 CLIC2 CLINT1 CLIP1 CLIP2 CLK1 CLMP CLN8 CLNS1A CLOCK CLTA CLTC CMIP CMKLR1 CMSS1 CMTM7 CNDP2 CNOT1 CNOT2 CNOT4 CNRIP1 CNTLN COLEC12 COLGALT1 COMMD10 COMMD6 COMT COPA COPE COPRS COPS9 COPZ1 CORO1B CORO1C COX14 COX17 COX20 COX4I1 COX5A COX5B COX6A1 COX6B1 COX6C COX7A2 COX7B COX7C COX8A COXFA4L3 CPEB3 CPEB4 CPED1 CPM CPNE8 CPVL CR1 CRADD CREB1 CREB5 CREBRF CREG1 CREM CRIM1 CRY1 CRY2 CRYL1 CSDE1 CSF1R CSGALNACT1 CSGALNACT2 CSNK1A1 CSPP1 CSRNP1 CST3 CSTB CTDNEP1 CTNNA1 CTNND1 CTR9 CTSA CTSB CTSC CTSD CTSH CTSL CTSS CTSZ CTTNBP2 CTTNBP2NL CUEDC1 CUL1 CUL3 CXCL1 CXCL12 CXCL16 CXCL2 CXCL3 CXCL8 CXCL9 CYB5D1 CYB5R4 CYBA CYBB CYCS CYFIP1 CYP20A1 CYP27A1 CYREN DAAM2 DAB2 DAD1 DAGLB DAPK1 DBI DBNL DCBLD2 DCSTAMP DCUN1D4 DDAH2 DDIT3 DDX17 DDX18 DDX21 DDX24 DDX27 DDX39A DDX39B DDX3X DDX3Y DDX46 DDX5 DEF8 DEK DENND1A DENND4C DENND5B DGLUCY DHRS9 DHX15 DHX35 DHX36 DHX9 DIAPH2 DIP2A DIP2B DIP2C DIPK2A DISC1 DISP1 DLGAP4 DMXL1 DMXL2 DNAAF9 DNAJA1 DNAJA4 DNAJB1 DNAJB11 DNAJB4 DNAJB6 DNAJC1 DNAJC13 DNAJC14 DNAJC15 DNAJC2 DNAJC5B DNASE1L3 DNASE2 DNM1 DNM1L DNMBP DNMT1 DNMT3A DNPH1 DNTTIP2 DOCK1 DOCK10 DOCK11 DOCK2 DOCK4 DOCK7 DOP1B DOT1L DPP7 DRAM1 DRAM2 DRAP1 DRC8 DSE DST DSTN DTNA DTNB DUSP1 DUSP2 DUSP23 DUSP5 DUSP6 DYNC1H1 DYNC1I2 DYNLRB1 DYNLT1 DYNLT3 DYRK1A E2F3 ECD ECPAS EDA EDF1 EEA1 EED EEF1G EEF2K EEPD1 EFR3A EGFL7 EGR1 EGR2 EGR3 EHBP1L1 EHMT1 EID1 EID3 EIF1AX EIF2AK1 EIF2B3 EIF2S2 EIF3D EIF3E EIF3G EIF3J EIF3K EIF4A1 EIF4A2 EIF4A3 EIF4E EIF4EBP1 EIF4G3 EIF4H EIF5 EIF5A ELF1 ELF2 ELL ELL2 ELMO1 ELOB ELOC EMB EML4 EMP1 EMP3 ENG ENO1 ENOSF1 ENPP2 ENSA ENTPD7 ENY2 EPAS1 EPB41L1 EPB41L2 EPB41L3 EPC2 EPHX1 EPN1 EPN2 EPS15 EPS8 ERH ERO1B ERP29 ESR1 ESYT2 ETF1 ETFB ETNK1 ETS2 ETV5 EVI5 EXD3 EXOC4 EXOC6 EXOC6B EXT1 EYA2 F13A1 FAAP20 FABP4 FABP5 FAM107B FAM110A FAM110B FAM133B FAM13A FAM168A FAM193A FAM20A FAM3C FAM50A FAM53C FAM91A1 FARP1 FAXDC2 FBP1 FBXL14 FBXL5 FBXO11 FBXO30 FBXW11 FBXW7 FCER1G FCGR1A FCGR2A FCGR2B FCGR3A FCGRT FCHO2 FCHSD2 FEM1B FEM1C FER FEZ2 FGD4 FGF13 FGFR1 FGL2 FHIT FILIP1L FIS1 FKBP4 FKBP5 FLI1 FMN1 FMNL2 FMNL3 FN3K FNDC3A FNIP2 FOLR2 FOS FOSB FOSL1 FOXK2 FOXN3 FOXO1 FOXO3 FPR3 FRG1 FRMD4A FRMD4B FRS2 FRYL FTH1 FTL FUBP1 FUCA1 FUNDC2 FUOM FUS FYB1 G3BP1 GAA GAB1 GABARAP GABARAPL2 GABPB1 GADD45B GADD45G GAL3ST4 GALM GALNT1 GALNT2 GAPDH GAS2L3 GAS6 GAS7 GASK1B GATAD2A GATM GBE1 GBF1 GBP4 GCA GCHFR GCLC GCLM GCNA GEM GFOD1 GFPT1 GFRA2 GGTA1 GHITM GIPC1 GIPC2 GIT2 GLA GLIPR2 GLIS3 GLMP GLO1 GLRX GLRX3 GLRX5 GLS GLUD1 GLUL GM2A GNA13 GNAQ GNAS GNB1 GNB4 GNG12 GNPDA1 GOLGA4 GOLGB1 GOLIM4 GPATCH2 GPATCH2L GPNMB GPR137B GPR155 GPR183 GPR34 GPR42 GPRC5A GPX4 GRAMD1A GRAMD4 GRK2 GRN GSAP GSDMD GSN GSPT1 GSR GSTO1 GSTP1 GTF2A1 GTF2A2 GTF2B GTF3A GTF3C6 GTPBP4 GUSB GYPC GYS1 H2AJ H2AZ1 H2BC5 HACD2 HAGH HAPSTR1 HAS1 HBB HBEGF HCST HDAC9 HDGF HEATR5B HEBP1 HECTD1 HECTD2 HERC1 HERC4 HERC5 HERPUD1 HES1 HEXA HEXB HGF HHEX HIBCH HIF1A HIGD2A HINT1 HIPK1 HIPK3 HIVEP1 HIVEP2 HLA-A HLA-B HLA-DMA HLA-DMB HLA-DPA1 HLA-DPB1 HLA-DQA1 HLA-DRA HLA-DRB1 HLX HMGB1 HMGCS1 HMGN1 HMGN2 HMGN3 HMOX1 HNRNPA1 HNRNPA2B1 HNRNPAB HNRNPC HNRNPM HNRNPU HOMER1 HOMER3 HOOK2 HOOK3 HP1BP3 HPGDS HPS1 HRH1 HS2ST1 HS3ST1 HS3ST2 HSBP1 HSD3B7 HSP90AA1 HSP90AB1 HSP90B1 HSPA1A HSPA1B HSPA4 HSPA5 HSPA6 HSPA8 HSPA9 HSPB1 HSPD1 HSPE1 HSPE1-MOB4 HSPH1 HUWE1 ICAM1 ID2 IDH1 IDH2 IDH3G IDI1 IER2 IER3 IER3IP1 IER5 IER5L IFI16 IFI30 IFI44L IFI6 IFITM3 IFRD1 IFT88 IGF1 IGFBP4 IGFLR1 IGSF6 IL10 IL12RB2 IL13RA1 IL18 IL1A IL1RAP IL2RA IL4I1 IL4R IL6R IL6ST IL7R IMMP2L INO80 INPP1 INPPL1 INSIG1 INTS6 INVS IPMK IPO5 IPO7 IQCE IQCN IQGAP1 IQGAP2 IRAK2 IRS2 ISCU ISG15 ITFG1 ITFG2 ITGAM ITGAV ITGAX ITGB1 ITGB2 ITGB5 ITM2B ITPR2 ITPRIP ITPRIPL2 ITSN1 IVNS1ABP JAG1 JDP2 JMJD1C JPT1 JTB JUN JUNB JUND KANSL1L KAT2B KBTBD8 KCMF1 KCNJ5 KCNMA1 KCNMB4 KCTD12 KCTD3 KDELR1 KDM4B KDM6A KDM6B KHDRBS2 KHDRBS3 KIAA0232 KIAA1328 KIF13B KIF16B KIF1B KIFC3 KITLG KLF10 KLF12 KLF2 KLF3 KLF4 KLF6 KLF7 KLF9 KLHL15 KLHL18 KLHL21 KLHL24 KLHL6 KMO KMT2C KMT2E KPNA1 KPNA2 KPNA4 KRT10 KRTCAP2 KTN1 LACC1 LAIR1 LAMC1 LAMP1 LAMP2 LAMTOR1 LAMTOR2 LAMTOR3 LAMTOR5 LAP3 LAPTM5 LARGE1 LARP4 LARP4B LATS2 LCORL LDHA LDHB LDLRAD4 LGALS1 LGALS2 LGALS3 LGALS3BP LGALS9 LGMN LHFPL2 LHFPL6 LILRB4 LILRB5 LIN7C LIPA LITAF LMAN2 LMBR1 LMNA LMO4 LONRF3 LPAR6 LPCAT3 LPIN2 LPL LPP LRBA LRIF1 LRMDA LRP1 LRP12 LRPAP1 LRPPRC LRRC23 LRRC41 LRRC59 LRRC8C LSM3 LSM4 LSM5 LSM8 LSMEM1 LTC4S LUZP1 LY6E LY96 LYPLAL1 LYVE1 LYZ M6PR MACC1 MACF1 MAF MAF1 MAFB MAFF MAFG MAFK MAMDC2 MAML2 MAMLD1 MAN1A1 MAN1A2 MAN1C1 MAN2A1 MAN2B1 MANBA MAP2K2 MAP2K3 MAP2K5 MAP3K3 MAP4K3 MAP7 MAPK1 MAPK1IP1L MAPK6 MAPK8 MAPKAPK2 MAPRE2 MARCHF1 MARCHF6 MARCHF7 MARCKS MARCKSL1 MARK3 MAST2 MAT2A MB21D2 MBD5 MBNL1 MBOAT1 MCC MCF2L2 MCL1 MCM5 MCOLN1 MCTP1 MCTS1 MCU MCUB MDH1 ME1 MECP2 MED10 MED29 MEF2A MEF2C MERTK METAP1 METAP2 METRNL METTL15 MFHAS1 MFSD1 MFSD12 MFSD2A MGA MGAT1 MGAT4A MGAT5 MGMT MGST2 MGST3 MICOS10 MICOS13 MIDN MIOS MITF MKLN1 MKNK1 MKRN1 MLEC MLF1 MLF2 MLLT10 MMP12 MMP14 MMP19 MMP9 MOB1A MOB1B MOB3B MOB3C MON2 MORF4L2 MPC2 MPDU1 MPEG1 MPHOSPH8 MPP1 MPPED2 MRAS MRC1 MRPL11 MRPL18 MRPL20 MRPL41 MRPL51 MRPL52 MRPS18C MRPS21 MS4A4A MS4A4E MS4A6A MS4A7 MSH3 MSH6 MSN MSR1 MSRB2 MTHFD2L MTMR2 MTSS1 MVB12B MXD4 MYADM MYC MYDGF MYL12A MYL12B MYLIP MYO10 MYO1E MYO1F MYO5A MZT2B NAA15 NAA50 NAALADL2 NABP1 NAGK NAIP NAMPT NANS NARS2 NASP NAV2 NBDY NBEA NBN NCEH1 NCF4 NCKAP5 NCOA1 NCOA2 NCOA4 NDUFA1 NDUFA11 NDUFA12 NDUFA2 NDUFA3 NDUFA6 NDUFA7 NDUFAB1 NDUFAF3 NDUFAF8 NDUFB1 NDUFB10 NDUFB2 NDUFB3 NDUFB4 NDUFB5 NDUFB7 NDUFC1 NDUFC2 NDUFS5 NDUFS7 NDUFS8 NDUFV2 NEDD8 NEK10 NEK6 NENF NEU1 NFATC1 NFATC3 NFIA NFIC NFIL3 NFKB1 NFKBIA NFKBID NFKBIE NGLY1 NHSL1 NICOL1 NINJ1 NIPBL NIPSNAP2 NMT1 NOL10 NOL7 NOP10 NOP53 NOTCH2 NPAS3 NPC1 NPC2 NPHS1 NPL NPLOC4 NPM1 NQO2 NR1D2 NR1H3 NR3C1 NR3C2 NR4A1 NR4A2 NR4A3 NRARP NRIP1 NRIP3 NRP1 NRP2 NSMCE2 NSRP1 NT5C2 NTAN1 NUBP1 NUBPL NUCB1 NUCKS1 NUDC NUDT4 NUDT9 NUFIP2 NUP153 NUP188 NUP58 NUP98 NXF1 OAZ1 OAZ2 ODC1 OGFRL1 OGT OLFML2B OPA1 OPHN1 OPN3 OSBPL1A OSBPL3 OSGIN1 OST4 OSTC OTUD1 OTUD4 OTULINL P2RY13 P2RY14 P3H2 P4HA1 PA2G4 PACSIN2 PAFAH1B1 PALS1 PAM PANX1 PAPSS2 PARK7 PARP8 PAXBP1 PBDC1 PBRM1 PCBD1 PCBP3 PCCA PCF11 PCGF5 PCM1 PCNX4 PDAP1 PDCD6 PDE4D PDE4DIP PDE7B PDE8A PDGFA PDGFB PDGFC PDIA3 PDIA4 PDIA6 PDK4 PDPR PDS5B PDXK PEAK1 PEBP1 PELI1 PEPD PER1 PER2 PER3 PFDN2 PFN1 PGAP1 PGD PGLS PGRMC1 PHACTR1 PHACTR4 PHB2 PHC2 PHF20 PHKB PHLDA1 PHLDA2 PHLDB1 PHPT1 PHTF1 PHTF2 PHYH PIAS1 PIAS2 PICALM PID1 PIK3CA PIK3CG PIK3R1 PIKFYVE PITPNB PKN1 PLA2G15 PLA2G2D PLA2G4C PLA2G7 PLAA PLAAT3 PLAU PLAUR PLCL1 PLD3 PLEC PLEK PLEKHA1 PLEKHG2 PLEKHG5 PLEKHM2 PLEKHO1 PLEKHO2 PLIN2 PLPBP PLTP PLXDC2 PLXNA2 PLXND1 PMM2 PMP22 PMVK PNP PNPLA2 PNPLA8 PNRC2 POGZ POLA1 POLD4 POLG2 POLR1H POLR2A POLR2B POLR2F POLR2J POLR2K POLR2L POMP POR PPA1 PPARD PPARG PPDPF PPFIBP2 PPIB PPIG PPIL4 PPIP5K2 PPM1L PPP1CA PPP1CB PPP1CC PPP1R10 PPP1R12B PPP1R13B PPP1R14B PPP1R15A PPP1R15B PPP2R2A PPP2R2D PPP3CA PPP3R1 PPP6R3 PPT1 PPTC7 PRCP PRDM1 PRDX1 PRDX3 PRDX5 PRDX6 PRELID1 PRIM2 PRKCA PRKCG PRKCI PRKN PRMT1 PRMT2 PRMT9 PRNP PROS1 PRPF18 PRPF38B PRR5 PRRC2B PRXL2A PRXL2C PSAP PSD3 PSENEN PSMA1 PSMA4 PSMA5 PSMA6 PSMA7 PSMB1 PSMB10 PSMB2 PSMB6 PSMB8 PSMB9 PSMC2 PSMD1 PSMD12 PSMD14 PSMD7 PSMD8 PSMD9 PSME1 PSME2 PSME4 PSMF1 PSMG2 PSPC1 PTAFR PTER PTGER4 PTGES3 PTGR1 PTK2 PTPMT1 PTPN1 PTPN12 PTPRE PTPRM PTRHD1 PUM1 PURB PXDC1 PYCARD QKI QTMAN RAB10 RAB13 RAB1A RAB21 RAB22A RAB2A RAB31 RAB32 RAB3GAP1 RAB5A RAB5C RAB7A RAB7B RAB8A RAB8B RABEP1 RABGEF1 RAD51B RAF1 RALA RALBP1 RALY RAN RANBP1 RANBP2 RANBP9 RAP1B RAP2A RAP2B RAPGEF2 RAPH1 RARRES1 RASA2 RASAL2 RASGEF1B RASGRP3 RASSF8 RB1 RBBP6 RBCK1 RBM25 RBM39 RBM47 RBM6 RBMS1 RBMX RBPJ RBX1 RC3H1 RCAN1 RCHY1 RCOR1 RDH10 REEP5 RELL1 RELT REPS1 RER1 RERE RFX2 RFX3 RGCC RGL1 RGS1 RGS10 RGS19 RGS2 RHEB RHOA RHOB RHOBTB1 RHOBTB3 RHOU RIC8A RIC8B RIF1 RIPK1 RIPOR1 RIT1 RLF RLIM RNASE1 RNASE6 RNASEH2C RNASET2 RND3 RNF130 RNF145 RNF149 RNF150 RNF213 RNF216 RNF217 RNF7 RNGTT ROCK1 ROCK2 RPGR RPL10 RPL12 RPL13 RPL13A RPL15 RPL17 RPL19 RPL26 RPL27A RPL3 RPL30 RPL31 RPL36A RPL36AL RPL38 RPL7 RPLP0 RPLP1 RPS12 RPS15 RPS17 RPS18 RPS19 RPS19BP1 RPS20 RPS23 RPS25 RPS27A RPS27L RPS28 RPS4X RPS4Y1 RPS6KA2 RPS6KA3 RPSA RPSA2 RRBP1 RRP12 RTCB RTN1 RTN3 RTN4 RTRAF RUBCNL RUNDC3B RUNX1 RUVBL2 RYR1 S100A11 SACS SAMD4A SAMD4B SAMHD1 SAP130 SAP18 SARAF SASH1 SBF2 SCAF11 SCAF4 SCAF8 SCAMP2 SCAND1 SCAPER SCARB1 SCARB2 SCML1 SCML2 SCN9A SCP2 SCPEP1 SDC3 SDC4 SDCBP SDF2L1 SDHB SDHD SDS SDSL SEC11A SEC11C SEC14L1 SEC16A SEC24B SEC31A SEC61G SEL1L SELENOH SELENOK SELENOP SELENOW SEM1 SEMA4A SENP5 SENP6 SENP7 SEPTIN10 SEPTIN11 SERBP1 SERF2 SERINC5 SERPINB6 SERPING1 SERPINH1 SERTAD1 SERTAD2 SESN1 SESN3 SESTD1 SET SETD3 SETDB2 SF3B5 SF3B6 SFMBT1 SFMBT2 SFPQ SGK1 SGMS1 SGPL1 SH2B3 SH3BGRL SH3BGRL3 SH3BP5 SH3GLB1 SH3PXD2A SH3PXD2B SH3RF1 SHB SHLD2 SHMT1 SIGLEC1 SIGLEC12 SIK1 SIK2 SIK3 SIN3A SIPA1L1 SIPA1L2 SIRT1 SIVA1 SKAP2 SKI SKIC8 SKP1 SLAMF7 SLAMF8 SLBP SLC11A2 SLC12A2 SLC15A3 SLC16A1 SLC16A10 SLC16A3 SLC17A5 SLC18B1 SLC1A3 SLC20A1 SLC20A2 SLC25A13 SLC25A33 SLC25A44 SLC25A5 SLC27A4 SLC29A3 SLC2A13 SLC2A9 SLC30A1 SLC30A7 SLC31A1 SLC31A2 SLC35F5 SLC36A1 SLC37A2 SLC38A2 SLC38A6 SLC39A10 SLC39A12 SLC3A2 SLC40A1 SLC41A2 SLC43A3 SLC45A4 SLC46A3 SLC4A7 SLC5A3 SLC71A2 SLC7A8 SLC8A1 SLC9A9 SLCO2B1 SLF2 SLFN11 SLFN5 SLIRP SMAP2 SMARCA2 SMCO4 SMDT1 SMIM14 SMIM26 SMIM3 SMOX SMPDL3A SMS SMURF1 SMURF2 SMYD3 SNAP29 SNAPC1 SND1 SNF8 SNRPB SNRPB2 SNRPC SNRPD1 SNRPD2 SNRPD3 SNRPE SNRPF SNRPG SNU13 SNX10 SNX13 SNX2 SNX24 SNX25 SNX29 SNX3 SNX5 SNX6 SNX8 SNX9 SOAT1 SOCS3 SOCS6 SOD1 SOD2 SON SORCS2 SOS1 SOX5 SP4 SPAG7 SPAG9 SPART SPATS2L SPCS1 SPDYA SPI1 SPIDR SPIN1 SPINT2 SPIRE1 SPP1 SPPL3 SPRED1 SPRY2 SPTLC3 SQSTM1 SREBF1 SREK1 SRFBP1 SRGAP1 SRGAP2 SRGAP2B SRGAP2C SRGAP3 SRGN SRP14 SRP9 SRRM2 SRSF3 SRSF4 SRSF7 SSB SSBP1 SSBP2 SSNA1 SSR1 SSR2 SSR3 SSR4 ST18 ST3GAL1 ST3GAL6 ST6GAL1 ST6GALNAC3 STAB1 STAG1 STARD13 STAT1 STAU1 STAU2 STEAP1B STIP1 STK10 STK17A STK17B STK3 STK35 STMN1 STOM STOML2 STON2 STRN3 STX4 STX5 STX7 STX8 STXBP5 SUB1 SUCLG1 SUCLG2 SUFU SUMF1 SUMO1 SUMO2 SUPT16H SUPT3H SUPT5H SYNCRIP SYNGR2 SYNJ1 SYT1 TAF10 TANC2 TANGO2 TANK TASOR TASOR2 TAX1BP3 TBC1D12 TBC1D14 TBC1D22A TBC1D5 TBC1D9 TBCA TBCB TBCD TBL1XR1 TBXAS1 TCEA1 TCEAL9 TCERG1 TCF12 TCF4 TCOF1 TCP1 TDRD10 TEC TECR TENT4A TENT5A TESK2 TET2 TEX14 TFAP2C TFCP2 TFEB TFRC TGFA TGFB1 TGFB2 TGFBI TGFBR1 TGIF1 TGM2 TGOLN2 THAP2 THAP4 THBD THOC7 THRB TIAM1 TIMM13 TIMM8B TIMP2 TIPARP TIPRL TLE4 TLE5 TLNRD1 TLR1 TLR2 TLR4 TLR5 TLR7 TM4SF19 TM9SF3 TMA7 TMBIM1 TMBIM6 TMC6 TMCC1 TMED10 TMED5 TMED9 TMEM106A TMEM117 TMEM135 TMEM147 TMEM14C TMEM165 TMEM176A TMEM176B TMEM192 TMEM208 TMEM220 TMEM230 TMEM256 TMEM258 TMEM26 TMEM273 TMEM37 TMEM50A TMEM51 TMEM59 TMEM63B TMEM65 TMEM70 TMEM94 TMSB10 TMSB4X TMT1A TNF TNFAIP3 TNFRSF10D TNFRSF14 TNFRSF21 TNFRSF25 TNFRSF9 TNFSF13B TNFSF15 TNRC18 TNRC6A TNS1 TNS3 TOB2 TOMM5 TOMM6 TOMM7 TOP1 TOR1AIP1 TPCN1 TPI1 TPM4 TPMT TPP1 TPP2 TPR TPRKB TPST2 TPT1 TRA2B TRAF1 TRAK1 TRAPPC1 TRAPPC2L TRAPPC9 TREM2 TRIB1 TRIM14 TRIM28 TRIM37 TRIO TRIP12 TRMT1 TRMT112 TRPM2 TSC22D1 TSC22D2 TSC22D3 TSHZ3 TSLIG1 TSPAN3 TSPAN4 TSPYL1 TSPYL2 TTC28 TTC3 TTC7B TTLL5 TTN TTYH3 TUBA1A TUBA1C TUBB TUBB4B TUBB6 TULP2 TUT7 TWF2 TXK TXN2 TXNDC16 TXNDC17 TXNIP TXNL4A TXNRD1 TYMP TYROBP U2AF1 UAP1 UBA2 UBAP1 UBASH3B UBB UBC UBD UBE2D1 UBE2D3 UBE2E1 UBE2E2 UBE2E3 UBE2G1 UBE2L3 UBE2M UBE2N UBE2Q1 UBE2R2 UBE3A UBL3 UBL5 UBR1 UBR2 UBR3 UBR4 UBR5 UBXN1 UCP2 UFL1 UFM1 UGCG UGP2 ULK4 UNC13B UNC5C UNC93B1 UQCC5 UQCR10 UQCR11 UQCRB UQCRFS1 UQCRH UQCRQ URI1 USF2 USP12 USP14 USP15 USP32 USP34 USP36 USP37 USP7 USP9X USP9Y UST UTRN UVRAG UXT VAMP8 VAPA VCP VDAC1 VDAC2 VDAC3 VIM VMO1 VMP1 VNN1 VPS13B VPS28 VPS29 VPS8 VSIG4 VTI1B WAPL WASHC2A WASHC4 WASL WDFY2 WDFY3 WDPCP WDR26 WDR36 WDR37 WDR43 WDR45B WDR47 WDR55 WDR7 WDR70 WDR74 WDR83OS WDR91 WHRN WLS WNT2B WSB1 WWC2 WWOX WWP1 XPO4 XPR1 YBX1 YBX3 YES1 YIPF6 YLPM1 YPEL5 YTHDC2 YTHDF3 YWHAE YWHAG YWHAH YWHAZ ZBTB1 ZBTB2 ZBTB20 ZBTB43 ZC3H12C ZC3HAV1 ZCCHC14 ZCCHC2 ZDHHC14 ZEB2 ZFAND2A ZFAND3 ZFAND5 ZFC3H1 ZFHX3 ZFP36 ZFP36L1 ZFP36L2 ZFYVE16 ZFYVE28 ZHX2 ZMAT1 ZMAT2 ZMYM2 ZMYND11 ZNF106 ZNF124 ZNF141 ZNF207 ZNF267 ZNF274 ZNF331 ZNF33A ZNF407 ZNF410 ZNF438 ZNF487 ZNF516 ZNF532 ZNF609 ZNF618 ZNF644 ZNF655 ZNF704 ZNF706 ZNF800 ZNFX1 ZNHIT1 ZSWIM6 ZZEF1
Column: CAS-117-2967-s001.xlsx-Table_S6-Unnamed_1

Paper: PMC13458098 (part 3 of 4)
